Gene lists read by software from the paper's tables and supplementary files (Rummagene). Names were converted to human gene symbols, whatever the organism studied; row order is not kept.

Genes (8): B3GAT1, CD44, KIR2DL3, KLRC1, KLRK1, NCAM1, PTPRC, TIGIT
Column: jitc-13-1-s002.pdf-1-Marker

Genes (95): ADRB2, AKNA, AMT, ANXA1, ARL4C, ASCL2, B2M, BIN2, C12orf75, CBX7, CCL5, CD300A, CEP78, CLIC3, CMC1, CMPK1, COL13A1, CST7, CX3CR1, CYBA, DSTN, DTHD1, EFHD2, FAM169A, FCGR3A, FGFBP2, FLNA, FRY, GNLY, GSAP, GZMB, GZMH, GZMM, HLA-A, HLA-C, HLA-E, HOPX, IFITM1, IGFBP7, ITGB2, KLF2, KLRC1, KLRF1, LITAF, LYAR, MAST3, MRS2, MT-ATP6, MT-CO1, MT-CO2, MT-CO3, MT-CYB, MT-ND2, MT-ND3, MT-ND4, MYO1F, NKG7, OR2A25, P2RY8, PATL2, PCSK7, PLAC8, PPP2R5C, PREPL, PRF1, PRKCB, PRR5L, PRSS23, RAP1B, RHBDF2, RNF139, RNF167, RNPEPL1, RPL10, RPL3, RPL34, RPL7, RPS27, RPS3, S100A4, S100A6, S1PR5, SELL, SMAGP, SORL1, SPON2, SUN2, TBX21, TLE5, TPST2, TTC38, TXNIP, USF1, VAMP2, YPEL3
Column: jitc-13-1-s002.pdf-5-Unnamed_1

Genes (98): ABHD17A, ADGRG1, AKR1C3, ALDOA, APMAP, ARHGDIB, ARPC2, B2M, BIN2, C1orf162, C1orf21, CALM1, CAST, CCND3, CD160, CD247, CEBPB, CEP78, CHST2, CLIC3, CST7, CYBA, DBI, DDIT4, EEF1A1, EFHD2, ETS1, FCGR3A, FCRL6, FEZ1, FGFBP2, FKBP11, FKBP5, FLNA, FTL, GLRX, GPSM3, GZMB, GZMH, GZMM, H3-3A, HBB, HLA-B, HLA-E, HNRNPA1L2, IGFBP7, ITGB2, KLF2, KLF3, KLRB1, KLRF1, LAIR2, LBH, MAPK1, MT-ATP6, MT-CO1, MT-CO2, MT-CO3, MT-CYB, MT-ND2, MT-ND3, MT-ND4, MT-ND5, MYO1F, MYOM2, NACA2, NBEAL1, NCR3, NHSL2, NKG7, PFN1, PLAC8, PLEK, POLR2J3, PPIA, PRF1, PRSS23, PTGDS, RAP1B, RPS10, RPS17, RPS3A, S100A4, S100A6, S100A8, S100A9, S1PR5, SERF2, SH3BP5, SPON2, SYTL3, TIPIN, TLE5, TMSB10, TXNIP, UBB, ZEB2, ZNF90
Column: jitc-13-1-s002.pdf-5-Unnamed_3

Genes (100): ABHD17A, ADGRG1, ANXA6, APMAP, ARHGDIB, ARL4C, ARPC2, ASCL2, B2M, BIN2, C12orf75, CCND3, CIRBP, CLIC3, CMC1, CST7, CYBA, DHRS7, EEF1A1, EFHD2, EIF1, EIF3G, FCER1G, FCGR3A, FCRL6, FGFBP2, FGR, FLNA, FTL, GZMM, HDDC2, HLA-A, HLA-C, HLA-E, HNRNPA1, HOPX, IFITM1, IGFBP7, ITGAM, ITGB2, KLF2, KLRB1, KLRF1, KLRG1, LITAF, LYAR, MAF1, MT-ATP6, MT-CO1, MT-CO2, MT-CO3, MT-CYB, MT-ND1, MT-ND2, MT-ND3, MT-ND4, MT-ND5, MYO1F, MYO1G, NKG7, OSBPL5, PFN1, PIK3R5, PLAAT4, PLAC8, PLEK, PPP2R5C, PRF1, PRMT2, PRSS23, PTGDR, RAP1B, RPL10, RPL17, RPL27, RPL3, RPL4, RPL5, RPL6, RPL7, RPS10, RPS17, RPS3, RPS3A, RPS6, S1PR5, SH2D1B, SIGIRR, SIPA1, SORL1, SPON2, TGFB1, TLE5, TMSB10, TNFRSF14, TPT1, TTC38, TXNIP, UCP2, UFC1
Column: jitc-13-1-s002.pdf-5-Unnamed_5

Genes (96): AREG, BHLHE40, BIRC3, BTG1, CAPG, CD2, CD44, CD69, CD74, CD82, CD96, CLDND1, COTL1, CRTAM, CSRNP1, CXCR3, CXCR4, DUSP1, DUSP10, DUSP2, DUSP4, FOS, FOSB, FXYD5, GADD45B, GPR183, GZMK, HIF1A, HLA-DRA, HSP90AB1, IER3, IFI44L, IFI6, IFITM3, IGFBP4, IL7R, IRF7, ISG15, ITM2C, JUN, JUND, KIR2DL4, KLF6, KLRC1, LMNA, LTB, MAFF, MCL1, MX1, NFKBIA, PDCD4, PLP2, PPP1R14B, PPP1R15A, RBPJ, RGCC, RGS1, RPL13, RPL13A, RPL22L1, RPL28, RPL34, RPL36, RPL39, RPL41, RPL8, RPLP0, RPLP1, RPS12, RPS15A, RPS18, RPS19, RPS2, RPS25, RPS27, SAMSN1, SELL, SOX4, SPINK2, SPTSSB, SRGAP3, STK17A, STK17B, SYPL1, TCF7, TMEM123, TMEM14C, TNFAIP3, TNFRSF18, TNFSF10, TSC22D3, VIM, XCL1, XCL2, ZFP36L1, ZFP36L2
Column: jitc-13-1-s002.pdf-5-Unnamed_7

Genes (97): ACP5, ACTB, ACTG1, ACTR3, ALOX5AP, ANXA2, APOBEC3G, CAPG, CARD19, CCL3, CCL4L2, CCL5, CCND2, CD44, CD52, CD63, CD7, CD74, CD96, CHCHD10, CKLF, CLEC2B, COTL1, CPNE7, CSF1, CTSA, CXCR3, DNPH1, DYNLL1, ENO1, FKBP1A, GAPDH, GPR171, GZMA, GZMK, H2AZ1, HLA-DMA, HLA-DPA1, HLA-DQA1, HLA-DQB1, HLA-DRA, HLA-DRB1, HLA-DRB5, ID2, ID3, IFI6, ISG15, ITGA1, ITGAE, ITGB1, ITM2C, JUN, KIR2DL4, KLRC1, KLRC2, KRT81, KRT86, LAG3, LDHA, LDLRAD4, LGALS1, LGALS3, MT2A, MX1, NCOR2, NDFIP2, OASL, PCID2, PGK1, PIM1, PKM, PLP2, PSMA7, PTMA, PTMS, RGS1, RGS16, RPLP1, RPS19, RPS26, S100A11, SAMSN1, SH3BGRL3, SLC16A3, SPRY1, STK17A, STK17B, STMN1, SUSD3, TBCD, TIGIT, TMSB4X, TNFRSF18, TSPO, TYMP, VIM, ZNF683
Column: jitc-13-1-s002.pdf-6-Unnamed_1

Genes (99): ABHD17A, ADGRG1, AKR1C3, ALDOA, ANXA1, ARHGDIB, ARPC2, ASCL2, B2M, B3GAT1, BIN2, CALM1, CCND3, CD247, CD6, CD99, CFL1, COX4I1, CST7, CYBA, DHRS7, DOK2, DSTN, EFHD2, EGLN2, EIF1, EMP3, FCGR3A, FGFBP2, FKBP11, GET3, GNG2, GZMA, GZMB, GZMH, GZMM, H3-3A, HLA-A, HLA-B, HLA-C, HLA-E, IGFBP7, ITGB2, ITGB7, KIR2DL1, KIR2DL3, KIR3DL1, KIR3DL3, KLRF1, LAIR2, LAPTM5, LGALS1, LITAF, LYAR, MT-ATP6, MT-CO1, MT-CO2, MT-CO3, MT-CYB, MT-ND3, MTSS1, MYL12A, MYOM2, NACA2, NBEAL1, NCR3, NDUFB7, NKG7, NMUR1, PFN1, PLAC8, PLEK, POLR2J3, PPP2R5C, PRF1, PRSS23, PSAP, PSMB10, PTGDS, PTGER2, PTPRC, RPS17, S100A4, S100A6, S1PR5, SCP2, SMARCE1, SPN, SPON2, TLE5, TMSB10, TPST2, TTC38, UBB, UCP2, UQCR10, UQCRB, ZEB2, ZNF90
Column: jitc-13-1-s002.pdf-6-Unnamed_3

Genes (98): ABHD17A, ADGRG1, AK5, AKR1C3, ALDOA, APMAP, ARHGDIB, ARPC2, B2M, BIN2, CALM1, CAST, CCND3, CD247, CFL1, CHST2, CIRBP, CLIC3, CST7, CTSW, CX3CR1, CYBA, DBI, DSTN, EFHD2, EIF1, FCGR3A, FCRL6, FGFBP2, FLNA, FTL, GK5, GLRX, GNG2, GPSM3, GZMB, GZMH, GZMM, HLA-B, HLA-C, HLA-E, IFITM1, IGFBP7, ITGB2, KIR2DL3, KIR3DL3, KLF2, KLRF1, LAIR2, LITAF, MSN, MT-ATP6, MT-CO1, MT-CO2, MT-CO3, MT-CYB, MT-ND1, MT-ND2, MT-ND3, MTSS1, MYO1F, MYO1G, MYOM2, NCR3, NDUFB2, NKG7, PFN1, PLAAT4, PLAC8, PLEK, PPIA, PPP2R5C, PRF1, PRSS23, PTGDR, PTGDS, PXN, RAC2, RNF167, RPS17, S100A4, S100A6, S1PR5, SH3BP5, SORL1, SPON2, SUN2, TGFB1, TLE5, TMA7, TMSB10, TPST2, TTC38, TXNIP, TYROBP, UCP2, VPS26B, ZEB2
Column: jitc-13-1-s002.pdf-6-Unnamed_5

Genes (101): ABHD17A, ARL4C, B3GNT7, B4GALT1, BIN2, C12orf75, C1orf56, CD160, CDC42, CDC42SE1, CDKN2D, CHD1, CIRBP, CLIC3, CMC1, DDX6, DUSP2, EEF1A1, EEF2, EFHD2, EIF1, ETS1, FGFBP2, FOSL2, FTL, FYN, GZMM, H3-3B, HLA-C, HLA-E, HNRNPH1, HNRNPL, HOPX, IFITM1, IRS2, ITGB2, JUNB, KLF3, KLRB1, KLRF1, LITAF, MAFF, MAP3K8, MT-ATP6, MT-CO1, MT-CO2, MT-CO3, MT-CYB, MT-ND1, MT-ND2, MT-ND3, MT-ND4, MT-ND5, MVD, MYO1F, NKG7, NR4A2, P2RY8, PLAC8, PPP2R5C, PRKCB, RASGRP2, RBM38, RBM39, RPL10, RPL11, RPL17, RPL21, RPL22, RPL3, RPL30, RPL34, RPL36A, RPL37A, RPL4, RPL5, RPL6, RPL7, RPL9, RPS10, RPS13, RPS17, RPS21, RPS27A, RPS28, RPS29, RPS3A, RPS6, RPS7, RPSA, S1PR5, SET, SPON2, TGFB1, TLE5, TPT1, TRA2A, TXNIP, VPS51, ZFP36, ZFP36L2
Column: jitc-13-1-s002.pdf-6-Unnamed_7

Genes (50): ACP5, ACTB, ACTG1, ACTN4, ALOX5AP, ARPC1B, CAPG, CCL3, CCL5, CD52, CD74, CKLF, CLEC2B, COPE, COTL1, COX6B1, DEK, ENO1, FKBP1A, GAPDH, GBP2, GNLY, GZMA, GZMB, HAVCR2, HLA-DPA1, HLA-DQB1, HLA-DRB1, HLA-DRB5, ID2, IDH2, KLRC1, KLRC2, LAG3, LDHA, LGALS1, LGALS3, MT2A, NDFIP2, PGAM1, PKM, PRF1, RBX1, STARD3NL, TIGIT, TMSB4X, TNFRSF18, TPI1, TYMP, YWHAB
Column: jitc-13-1-s002.pdf-8-Gene

Genes (50): APOBEC3G, ARPC2, ARPC3, BST2, CCL4L2, CFL1, CORO1A, CTSC, CTSD, DNPH1, GABARAPL2, H2AZ1, HLA-DPB1, HLA-DRA, HMGB2, HNRNPF, HNRNPM, ID3, IFI6, IFNG, KIR2DL4, KRT81, KRT86, LCP2, LDHB, MRPL52, MT1X, MX1, MYL6, NCOR2, NOP10, NPM1, PGK1, PPDPF, PPP1CA, PSMB3, PSMB8, PSMB9, PTMS, PTPN6, RAC2, RAN, RANBP1, RGS10, SAMSN1, SERBP1, SH3BGRL3, SLC16A3, TUBB, ZNF683
Column: jitc-13-1-s002.pdf-8-Gene_1

Paper: PMC11748930
